Source: Rummagene, which extracts columns of genes from supplementary tables. Genes are given as human symbols even where the study used another organism, and not in the table's order.

Genes (8): MT2A, PGK1, SLC30A1, SLC30A4, SLC30A5, SLC30A6, SLC30A7, SLC39A14
Column: 41467_2023_39273_MOESM1_ESM.pdf-2-Gene
Caption: The original version of this article contained a duplication of Supplementary Fig. **1**  Updated Supplementary Information

Paper: PMC10261123
